Paper: PMC6818389
Source: Rummagene, which extracts columns of genes from supplementary tables. Genes are given as human symbols even where the study used another organism, and not in the table's order.

Column: mmc2.xlsx-mirco-MAF-Table_S1_Modified_micro-MAF_input_format
Caption: Supplementary Table S1
Genes (13): ACP3, ADGRF5, ALG13, AMY2A, B4GALT1, CARD6, CDH1, CRK, ELF4, EP400, GATA3, MINDY4, ODAD1

Column: mmc4.xlsx-Sheet1-Table_S3_Literature_evidence_of_potential_driver_genes
Caption: Supplementary Table S3
Genes (37): CHD2, CPS1, DOCK2, EIF1AX, EPB41L3, EPHA2, FBN2, KALRN, MAP4K4, NDC80, NEDD9, NRCAM, PIK3R2, PLCG2, PLOD1, PLXNA2, POU2F2, PPP1CA, PRKRA, RBBP5, RERE, RIPK1, RORC, RPS15, RPS6KA3, SAMHD1, SEC23A, SGK1, SIN3A, SLIT3, SMARCA2, SMC1A, SMC3, TAF1, TNF, TRIP12, ZMYM3

Column: mmc3.xlsx-Table_S2-Unnamed_7
Caption: Supplementary Table S2
Genes (5): CPS1, DSP, PCF11, PEX5, YTHDC1
